Paper: PMC11960234
Gene lists read by software from the paper's tables and supplementary files (Rummagene). Names were converted to human gene symbols, whatever the organism studied; row order is not kept.

Column: 42494_2024_Article_194.nxml-Table_2-Gene
Genes (10): CACNA1A CDKL5 GNAO1 KCNA2 KCNQ2 SCN1A SCN2A SCN8A STXBP1 WWOX
